Gene lists read by software from the paper's tables and supplementary files (Rummagene). Names were converted to human gene symbols, whatever the organism studied; row order is not kept.

Genes (28): ABCB1 ABCB8 ABCC1 ABCC2 CAT CBR1 CBR3 CELF4 CYBA CYP3A5 DNMT1 EIF2AK4 ERBB2 ETFB GPR35 GSTM1 HNMT MYH7 NCF4 POR RAC2 SLC22A17 SLC28A3 TCL1A TLR2 TLR9 UGT1A6 UVRAG
Column: OMCL2020-4894625.nxml--Gene

Paper: PMC7578723
